Paper: PMC4987901
Source: Rummagene, which extracts columns of genes from supplementary tables. Genes are given as human symbols even where the study used another organism, and not in the table's order.

Column: supp_gkw335_Supplementary_Data_S2.xlsx-Supplementary_Data_S2-Protein_Kinases
Caption: SUPPLEMENTARY DATA
Genes (116): MAP3K5, PRKCQ, OXSR1, CDKL2, ABL2, CSNK2A1, RIPK1, CSNK1D, TGFBR1, RET, CDK9, SYK, ROCK1, MAPK13, BTK, CHEK1, EPHB4, CAMK2D, PRKCI, RAF1, GSK3B, MYLK, MAP4K4, TEK, RPS6KA3, AKT1, AURKA, CDK8, MAPK3, MELK, CAMK1, STK26, CSNK2A2, MAP2K4, PLK1, PAK1, MAPK11, PLK2, MAPK7, CASK, DDR1, LRRK2, JAK3, ERBB4, STK17B, CSF1R, TBK1, AKT2, FGFR1, SRC, MAP3K7, PRP4K, CDK5, TTK, IGF1R, MAPK1, MAP2K1, RPS6KA1, PLK4, STK24, ERBB3, DAPK1, NTRK1, MAPK10, HCK, PRKAA2, EGFR, WEE1, CLK3, PIK3CA, CSK, JAK2, PRKACA, PTK2B, STK10, NTRK2, JAK1, ACVR2A, PTK2, MAP2K2, TYK2, TNK2, ITK, RPS6KB1, DYRK2, LCK, KDR, FGFR2, MAP2K6, MAPKAPK2, PDPK1, KIT, INSR, MAPK8, DAPK3, FES, MAPK9, PI4KB, RPS6KA4, CLK1, MET, ALK, NEK2, ZAP70, PIK3CG, ABL1, CAMK2A, CSNK1G3, SRPK1, GAK, BRAF, PAK6, BMX, SLK, MERTK, CHEK2

Column: supp_gkw335_Supplementary_Data_S4.xlsx-Supplementary_Data_S4-1-Oseltamivir_Acid_PubChem_CID_449381; supp_gkw335_Supplementary_Data_S4.xlsx-Supplementary_Data_S4-1-Oseltamivir_PubChem_CID_65028; supp_gkw335_Supplementary_Data_S4.xlsx-Supplementary_Data_S4-1-Peramivir_PubChem_CID_151164
Caption: SUPPLEMENTARY DATA
Genes (35): CASC3, IRF3, DLG1, CASP8, NLRX1, NPC1, PSMF1, ISG15, RPL8, PDIA3, FDPS, SCRIB, NCBP1, GRB2, CDK2, EIF2AK3, FADD, IRF7, CCL5, BCL2, CCNT1, ARF1, RPL30, EGFR, IRAK4, CASP9, COPA, BAX, PBRM1, RPS27A, CCL2, IFNG, GSPT2, IFNB1, COPG1

Column: supp_gkw335_Supplementary_Data_S4.xlsx-Supplementary_Data_S4-2-Protein_Name
Caption: SUPPLEMENTARY DATA
Genes (97): COPA, AIFM1, RPS27A, CYLD, TYK2, CCL5, PDK1, HSP90AA1, BAK1, RAB7A, PSMB9, BCL2, TBK1, JAK1, TRAF6, STAT1, RACK1, CASP8, NLRX1, NUP98, MAPK1, HAT1, MAP3K5, ISG15, TIRAP, SUMO1, CANX, IRF3, IRF7, TNF, GSK3B, CCNT1, CCL2, RPS23, ARF1, NCBP1, IFNAR2, PBRM1, MX1, IL1B, RPL8, NPC1, UBA52, FDPS, PSME1, JAK3, XPO1, PSMB4, AGFG1, EIF3K, TRIM25, PDIA3, IL18, FAS, USO1, RPL30, SLC25A6, CPSF4, JAK2, CASC3, PSMD10, CPSF3, MAPK8, GRB2, VDAC1, COPG1, FLT3, RAN, IFNG, FADD, DDX39B, PPID, MAP2K5, PABPC1, DNAJB1, SOCS3, IFNB1, CSNK2A1, IRAK4, COPE, SCRIB, ACTB, CASP1, KDR, CASP9, CALR, CDK2, RAB5A, EIF2AK3, PTEN, CASP3, TLR3, EGFR, CDK9, RIGI, TYRP1, PSMF1
